Gene lists read by software from the paper's tables and supplementary files (Rummagene). Names were converted to human gene symbols, whatever the organism studied; row order is not kept.

Genes (15): PPP2R2A, ACVR1C, SOX7, PPP2R2B, SFRP2, MARK2, PPP2R1B, SOX14, TLE3, PPP2R5A, CSNK1G3, SOX13, WIF1, GJA1, GNAQ
Column: 13578_2015_Article_13.nxml--Symbol
Caption: and 5 lists the genes involved in the EMT pathway that exhibited altered methylation (3**7**)  Genes with decreased methylation that mapped to the Wnt/β-catenin pathway by IPAACVR1CGNAQSOX13WIF1CDH2PPP2R2ATGFB3PPP2R1BCSNK1G3WNT11MARK2WNT7ATCF7L1GJA1PPP2R2BPPP2R5ASFRP2SOX7SOX14TCF7L2TLE3WNT7BWNT8B

Paper: PMC4476183
